Gene lists read by software from the paper's tables and supplementary files (Rummagene). Names were converted to human gene symbols, whatever the organism studied; row order is not kept.

Genes (943): A2M, ABCA1, ABCA3, ACAP1, ACKR1, ACP5, ACSL1, ACSL4, ACTA2, ACTB, ACTG1, ACTG2, ADAM28, ADAMTS9, ADGRG3, ADH1B, ADIRF, AEBP1, AGER, AGR2, AGR3, AIF1, AK1, AKAP12, ALDH2, ALOX5AP, ANGPT2, ANKRD1, ANKRD29, ANXA1, ANXA2, ANXA3, APMAP, APOBEC3A, APOBEC3G, APOC1, APOC2, APOD, APOE, APP, AQP1, AQP3, AQP4, AQP9, AREG, ARHGAP24, ARHGAP26, ARHGAP29, ARID5B, ARL4C, ATP10A, ATP13A3, ATP1B1, ATP1B3, ATP2B1, AXL, BANK1, BASP1, BATF, BATF3, BCHE, BCL11A, BCL2A1, BGN, BID, BIN2, BIRC3, BLK, BTG1, BTNL9, C11orf96, C12orf75, C16orf89, C19orf33, C1QA, C1QB, C1QC, C1R, C1S, C1orf162, C1orf54, C3, C4BPA, C5AR1, C7, CA4, CADM1, CALB2, CALCRL, CALD1, CALHM6, CAPG, CAPS, CAPSL, CARD16, CAV1, CAV2, CAVIN1, CAVIN2, CAVIN3, CCDC146, CCDC170, CCDC50, CCDC78, CCDC80, CCL14, CCL17, CCL18, CCL19, CCL2, CCL21, CCL22, CCL3, CCL4, CCL4L2, CCL5, CCN1, CCN2, CCR7, CD14, CD160, CD163, CD19, CD1A, CD1C, CD1E, CD2, CD207, CD22, CD24, CD247, CD27, CD300E, CD36, CD37, CD3D, CD3E, CD3G, CD4, CD40LG, CD48, CD55, CD59, CD68, CD69, CD7, CD74, CD79A, CD79B, CD83, CD86, CD8A, CD8B, CD9, CD93, CD96, CDH5, CDHR3, CDKN1A, CDKN1C, CEACAM5, CEACAM6, CES1, CETN2, CFAP144, CFAP276, CFAP90, CFB, CFD, CFH, CFP, CIBAR2, CIMAP1B, CIMAP3, CIMIP1, CKB, CLDN1, CLDN18, CLDN3, CLDN4, CLDN5, CLDN7, CLEC10A, CLEC14A, CLEC2D, CLEC3B, CLEC9A, CLIC3, CLIC5, CLU, CMC1, CNKSR3, CNN1, CNN3, COL1A1, COL1A2, COL3A1, COL4A1, COL4A2, COL6A1, COL6A2, COL6A3, CORO1A, CORO1B, COTL1, COX4I2, COXFA4L2, COXFA4L3, CP, CPA3, CPB1, CPE, CPNE3, CPVL, CRABP2, CRELD2, CREM, CRIP1, CRIP2, CRISPLD2, CRYAB, CSF2RA, CSF3, CSF3R, CSRP1, CSRP2, CST3, CST6, CST7, CSTA, CSTB, CTLA4, CTNNAL1, CTSB, CTSD, CTSG, CTSH, CTSL, CTSS, CTSW, CTSZ, CXCL1, CXCL13, CXCL14, CXCL16, CXCL17, CXCL2, CXCL3, CXCL8, CXCR1, CXCR2, CXCR3, CXCR4, CYB561A3, CYB5A, CYP27A1, CYP4B1, DAB2, DAPP1, DCN, DDIT4, DEFB1, DEPP1, DERL3, DES, DHCR24, DNAAF1, DNAH12, DNAJB1, DNAJB9, DNASE1L3, DOCK4, DPYD, DSTN, DUSP2, DUSP4, DUSP5, DUSP6, DYNLRB2, EBI3, ECRG4, ECSCR, EDN1, EDNRB, EEF1A1, EEF1B2, EFEMP1, EFNA1, EGFL6, EGFL7, EGR1, ELF3, ELL2, EMCN, EMP1, EMP2, ENG, EPAS1, EPB41L3, EPCAM, EREG, ESAM, FABP4, FABP5, FABP6, FAM107A, FAM162B, FASN, FBLN1, FBP1, FCER1A, FCER1G, FCER2, FCGR2A, FCGR2B, FCGR3A, FCGR3B, FCGRT, FCMR, FCN1, FCN3, FCRL5, FCRL6, FCRLA, FFAR2, FGB, FGD4, FGFBP2, FGGY, FGL2, FGR, FHL1, FKBP11, FKBP2, FN1, FNBP1, FNDC3B, FOLR1, FOLR2, FOSB, FOXO3, FOXP3, FPR1, FSCN1, FTH1, FTL, FXYD3, FYB1, FYN, G0S2, GAB2, GATA2, GBP2, GCHFR, GCSAML, GDF15, GJA4, GK, GLUL, GNG11, GNG2, GNG7, GNLY, GPCPD1, GPNMB, GPR157, GPR183, GPR65, GPRC5A, GPX3, GRN, GRSF1, GSN, GSTA1, GZMA, GZMB, GZMH, GZMK, GZMM, HAS1, HBB, HCK, HCST, HDC, HERPUD1, HHIP, HIF1A, HIGD1B, HLA-A, HLA-DMA, HLA-DMB, HLA-DOB, HLA-DPA1, HLA-DPB1, HLA-DQA1, HLA-DQA2, HLA-DQB1, HLA-DQB2, HLA-DRA, HLA-DRB1, HLA-DRB5, HMGB3, HMOX1, HOATZ, HOPX, HP, HPGD, HPGDS, HSP90B1, HSPA1A, HSPA1B, HSPB1, HSPG2, HVCN1, HYAL2, HYDIN, ICA1, ICAM1, ICAM2, ICOS, ID1, ID2, ID3, ID4, IDO1, IER3, IFI27, IFI30, IFITM2, IFITM3, IFNG, IGFBP3, IGFBP4, IGFBP5, IGFBP6, IGFBP7, IGLL5, IGSF6, IL1B, IL1R2, IL1RN, IL2RA, IL2RB, IL2RG, IL32, IL33, IL33R, IL3RA, IL4I1, IL6, IL7R, INHBA, INMT, INSIG1, INSR, IRF4, IRF7, IRF8, ISG20, ITGAX, ITGB2, ITLN1, ITM2A, ITM2C, IVNS1ABP, JAML, JARID2, JCHAIN, JSRP1, KALRN, KCNK17, KCNK3, KDM6B, KIT, KLRB1, KLRC1, KLRD1, KLRF1, KLRK1, KRT17, KRT18, KRT19, KRT7, KRT8, KYNU, LAD1, LAG3, LAIR2, LAMA4, LAMC3, LAMP3, LAPTM4A, LAT, LCK, LCN2, LCP1, LDB2, LDHB, LDLRAD1, LDLRAD4, LEPROTL1, LGALS1, LGALS2, LGALS3, LGALS3BP, LGMN, LHFPL6, LILRA4, LILRA5, LILRB1, LILRB2, LILRB4, LIMCH1, LIPA, LITAF, LMNA, LMO4, LMO7, LMOD1, LPCAT1, LRRC25, LRRC32, LRRIQ1, LRRK2, LSAMP, LSP1, LST1, LTB, LTC4S, LUM, LY6E, LY9, LYN, LYPD2, LYVE1, LYZ, MACROD2, MAFB, MAGEH1, MAL2, MALL, MAOB, MAP1A, MAP1B, MAP2K1, MARCKS, MARCKSL1, MARCO, MATK, MBOAT7, MCEMP1, MCL1, MDK, MEF2C, MFAP4, MFGE8, MFSD2A, MGLL, MGP, MGST1, MLPH, MMP2, MMP7, MMRN1, MNDA, MORN2, MORN5, MPEG1, MRC1, MS4A1, MS4A2, MS4A4A, MS4A6A, MS4A7, MS4A8, MSLN, MSR1, MT1E, MT1M, MT1X, MT2A, MTSS1, MUC1, MUC5B, MXD1, MYH11, MYL9, MYLK, MYOM2, MZB1, NAAA, NAMPT, NAP1L1, NAPSA, NBL1, NCKAP5, NCOR2, NCR3, NEDD4L, NFKBIA, NFKBIZ, NHERF2, NIBAN3, NKG7, NLRP3, NNMT, NOP53, NPC2, NPDC1, NQO1, NR4A1, NR4A3, NRP2, NTM, NTS, NUB1, NUPR1, OCIAD2, OGN, OLR1, OMG, OSM, PBXIP1, PCDH17, PCOLCE, PDGFRB, PDLIM1, PDLIM3, PDPN, PEBP4, PECAM1, PEG10, PERP, PGC, PHACTR1, PHLDA2, PI3, PID1, PIERCE1, PIGR, PIK3IP1, PILRA, PIM2, PKHD1L1, PKIB, PLA2G1B, PLA2G2A, PLAC8, PLAC9, PLAUR, PLCG2, PLD4, PLEK, PLN, PLPP1, PLTP, PLVAP, PLXDC2, PMAIP1, PNRC1, POSTN, POU2AF1, POU2F2, PPA1, PPARG, PPDPF, PPFIBP1, PPIF, PPP1R14A, PPP1R14B, PPP1R15A, PPT1, PRDM1, PRDX4, PRDX5, PRELP, PRF1, PRG4, PROCR, PROK2, PROX1, PRSS23, PSAP, PSENEN, PTCRA, PTGDS, PTGS1, PTGS2, PTN, PTPRB, PTPRC, PYHIN1, RAB11FIP1, RAB27B, RAB32, RAC2, RALGPS2, RAMP2, RAMP3, RARRES1, RARRES2, RASSF4, REL, RETN, RGCC, RGN, RGS1, RGS10, RGS13, RGS2, RGS5, RHEX, RHOH, RNASE1, RNASE6, RNASET2, RNF144B, RNF149, ROPN1L, RPL13, RPL13A, RPL17, RPL18A, RPL21, RPL23A, RPL3, RPL30, RPL31, RPL32, RPL34, RPL4, RPLP2, RPS11, RPS12, RPS15A, RPS21, RPS23, RPS25, RPS27, RPS27A, RPS29, RPS3, RPS3A, RPS6, RPS8, RPSA, RRAD, RSPH1, RSPH9, RTKN2, RUNX3, S100A11, S100A12, S100A13, S100A14, S100A16, S100A2, S100A4, S100A6, S100A8, S100A9, S100B, S100P, S1PR5, SAA1, SAMSN1, SARAF, SAT1, SCD, SCEL, SCGB1A1, SCGB3A1, SCGB3A2, SCT, SDC1, SDC4, SDF2L1, SDR16C5, SEC11C, SEC61B, SELENBP1, SELENOK, SELENOM, SELENOP, SELENOS, SELL, SEMA3A, SEMA3B, SERPINA1, SERPINB9, SERPINE1, SERPINF1, SERPING1, SFRP2, SFRP4, SFTA2, SFTPA1, SFTPA2, SFTPB, SFTPC, SFTPD, SGK1, SIK3, SIPA1L1, SLAMF7, SLC11A1, SLC15A4, SLC16A10, SLC18A2, SLC20A1, SLC25A37, SLC34A2, SLC39A8, SLC6A4, SLC7A5, SLCO2A1, SLPI, SMIM14, SMIM22, SMPD3, SNCG, SNTN, SNX10, SNX3, SOCS3, SOD3, SOSTDC1, SOX4, SPARC, SPARCL1, SPCS2, SPCS3, SPI1, SPIB, SPINK1, SPINT2, SPMIP6, SPOCK2, SPON2, SPP1, SPRY1, SPTBN1, SRGN, SRPX, SSR3, SSR4, ST6GALNAC3, STEAP4, STXBP2, SUSD2, SYNGR2, SYTL3, TACC1, TACC2, TACSTD2, TAGLN, TBC1D4, TCF4, TCIM, TCL1A, TEKT1, TENT5C, TFF3, TFPI, TFPI2, TFRC, TGM2, THBS1, THY1, TIGIT, TIMP1, TIMP3, TINAGL1, TM4SF1, TM4SF18, TMEM100, TMEM176A, TMEM176B, TMEM190, TMEM204, TMSB4X, TNFAIP2, TNFRSF13C, TNFRSF17, TNFRSF18, TNFRSF1B, TNFRSF4, TNFRSF9, TNFSF10, TNNC1, TPM1, TPM2, TPPP3, TPSAB1, TPSB2, TPSD1, TRAF1, TRAT1, TREM1, TREM2, TRIB1, TSHZ2, TSPAN1, TSPAN13, TSPAN7, TSPO, TTC19, TTC38, TUBA4A, TUBB4B, TXN, TXNDC17, TXNDC5, TYMP, TYROBP, UBE2J1, UGCG, UPK3B, VCAN, VIM, VIPR1, VMO1, VNN2, VPREB3, VSIG4, VSIR, VWA5A, VWF, WARS1, WDFY4, WDR54, WFDC1, WFDC2, WIF1, XBP1, XCL1, XCL2, YPEL3, YWHAH, ZEB2, ZFP36L2, ZMYND10, ZNF331
Column: can-24-0821_table_s2_suppst2.xlsx-Salcher_top50-gene

Genes (960): A2M, ABCA3, ACAP1, ACKR1, ACP5, ACTA2, ACTG2, ACVRL1, ADAM28, ADAMTS1, ADGRE2, ADGRG1, ADGRL4, ADH1B, ADIRF, AEBP1, AGER, AGR2, AGR3, AIF1, AKAP12, AKNA, AKR1B1, AKR1C1, ALDH1A1, ALDH2, ALOX5, ALOX5AP, ALPL, AMACR, ANGPT2, ANKRD28, ANKRD29, ANKRD36C, ANOS1, ANP32E, ANXA2, ANXA3, AOAH, AOC3, AP1S2, AP2S1, APOBEC3A, APOC1, APOE, APOLD1, APP, AQP1, AQP3, AQP4, AREG, ARFGEF3, ARGLU1, ARHGAP15, ARHGAP18, ARHGAP24, ARHGAP29, ARHGEF26, ARHGEF6, ARID5B, ARL4A, ARL4C, ASAP1, ASCL3, ASPM, ASS1, ATAD2, ATM, ATP10B, ATP1A1, ATP6V0B, ATP6V0C, ATP6V1A, ATP6V1B1, ATP6V1G3, AZGP1, BACE2, BANK1, BASP1, BATF, BCAM, BCAS4, BCL11A, BCL2A1, BGN, BIK, BIN2, BIRC3, BLK, BPIFB1, BTG1, BTNL9, C12orf75, C16orf89, C19orf33, C19orf38, C1QA, C1QB, C1QC, C1S, C1orf162, C1orf54, C3, C4BPA, C5AR1, C7, CA2, CA4, CALB2, CALCRL, CALD1, CALHM6, CAMK4, CAPG, CAPN8, CAPS, CAPSL, CAV1, CAV2, CAVIN2, CAVIN3, CBLB, CCDC146, CCDC170, CCDC50, CCDC78, CCDC80, CCL17, CCL18, CCL19, CCL2, CCL20, CCL21, CCL22, CCL3, CCL3L1, CCL4, CCL4L2, CCL5, CCN1, CCN2, CCN5, CCR7, CD14, CD151, CD163, CD19, CD1C, CD1E, CD2, CD22, CD24, CD247, CD27, CD28, CD300E, CD34, CD37, CD3D, CD3E, CD3G, CD40LG, CD48, CD52, CD53, CD55, CD6, CD68, CD69, CD7, CD79A, CD79B, CD82, CD83, CD8A, CD8B, CD9, CD93, CD96, CDH1, CDH5, CDHR3, CDK1, CDKN1A, CEACAM6, CEL, CENPF, CENPM, CEP78, CES1, CETN2, CFAP144, CFAP157, CFAP276, CFAP53, CFAP90, CFD, CFP, CFTR, CHI3L1, CHST9, CIBAR2, CIITA, CIMAP1B, CIMAP3, CIMIP1, CKS1B, CLCNKB, CLDN1, CLDN18, CLDN3, CLDN4, CLDN5, CLEC10A, CLEC14A, CLEC2D, CLEC3B, CLEC4C, CLEC4E, CLEC9A, CLIC3, CLIC5, CLN8, CLNK, CLSPN, CLU, CLXN, CNN1, CNN3, COL18A1, COL1A1, COL1A2, COL3A1, COL4A1, COL4A2, COL6A1, COL6A2, COL6A3, CORO1A, COTL1, COX4I2, COXFA4L2, COXFA4L3, CP, CPA3, CPD, CPE, CPNE3, CPVL, CRIP2, CRISPLD2, CRYAB, CRYBG1, CSF1, CSF1R, CSF2RA, CSRP1, CSRP2, CST3, CST7, CSTA, CTLA4, CTNNAL1, CTSB, CTSD, CTSH, CTSS, CTSW, CTSZ, CX3CL1, CX3CR1, CXCL1, CXCL12, CXCL13, CXCL16, CXCL17, CXCL2, CXCL3, CXCL8, CXCR3, CXCR4, CYB561A3, CYB5A, CYBB, CYP27A1, CYP2F1, CYP4B1, CYTIP, DAB2, DAPP1, DCN, DDX39A, DEK, DEPP1, DERL3, DES, DHCR24, DKK2, DKK3, DNAH12, DNASE1L3, DNMT1, DRAM1, DRC3, DSP, DST, DSTN, DUSP2, DUSP4, DUSP5, DUT, DYNLRB2, EBI3, ECRG4, EDN1, EFEMP1, EFHC1, EGFL6, EGFL7, EGFR, ELAPOR1, ELF3, ELK3, ELN, EMB, EMCN, EMP1, EMP2, ENG, ENPP2, EPAS1, EPCAM, EREG, ERO1A, ERRFI1, ESAM, ETS1, ETS2, ETV6, EVL, F13A1, F3, F8, FABP4, FABP5, FAM107A, FAM162B, FAM216B, FAM24B, FAM3B, FASN, FBLN1, FBP1, FCER1A, FCER1G, FCGR2A, FCGR2B, FCGR3A, FCHSD2, FCMR, FCN1, FCN3, FCRLA, FGFBP2, FGL2, FGR, FHL1, FHL2, FILIP1L, FKBP11, FKBP1A, FKBP2, FLT3, FLT4, FMO2, FN1, FOLR1, FOLR2, FOSB, FOXI1, FOXJ1, FOXP3, FPR1, FPR2, FRZB, FSCN1, FXYD1, FXYD3, FXYD6, FYB1, FYN, G0S2, GADD45G, GALC, GAS6, GATA2, GATA3, GCHFR, GDF15, GGTLC1, GIMAP7, GJA4, GLIPR2, GNG11, GNG2, GNLY, GOLM1, GPC3, GPNMB, GPR137B, GPR157, GPR183, GPRC5A, GPX3, GRN, GSN, GYPC, GZMA, GZMB, GZMH, GZMK, GZMM, H1-3, H1-5, H2AX, H2AZ1, H2AZ2, H4C3, HAVCR2, HCK, HCST, HDC, HEPACAM2, HERPUD1, HEY1, HHIP, HIGD1B, HLA-DMA, HLA-DMB, HLA-DOB, HLA-DPA1, HLA-DPB1, HLA-DQA1, HLA-DQA2, HLA-DQB1, HLA-DQB2, HLA-DRA, HLA-DRB1, HLA-DRB5, HMGB2, HMGB3, HMGCS1, HMGN2, HOATZ, HOPX, HP, HPGD, HPGDS, HSPG2, HYAL2, HYDIN, ICOS, ID1, ID2, ID3, IDO1, IER3, IFI27, IFI30, IFITM1, IFITM2, IGF1, IGFBP2, IGFBP3, IGFBP4, IGFBP5, IGFBP7, IGLL5, IGSF6, IKZF1, IL10RA, IL1B, IL1R2, IL2RB, IL32, IL33, IL33R, IL3RA, IL7R, INHBA, INPP4B, IRF4, IRF6, IRF7, IRF8, ISG20, ISLR, ITGA1, ITGA4, ITGB2, ITK, ITM2A, ITM2C, JAML, JCHAIN, JSRP1, KANK3, KDM2B, KIF22, KIFC1, KIT, KLF4, KLF5, KLK11, KLRB1, KLRD1, KLRF1, KLRG1, KNL1, KRT15, KRT17, KRT18, KRT19, KRT5, KRT7, KRT8, LAD1, LAMA4, LAMP3, LAMP5, LAPTM5, LAT, LCK, LCN2, LCP1, LDB2, LDLRAD1, LDLRAD4, LEPROTL1, LGALS1, LGALS2, LGALS3, LHFPL6, LIFR, LILRA4, LILRA5, LILRB1, LILRB2, LILRB4, LIMCH1, LIMD2, LMNA, LMNB1, LMO7, LMOD1, LOC102723407, LPCAT1, LRRC23, LRRC25, LRRC32, LRRC46, LRRIQ1, LRRK2, LSP1, LST1, LTA4H, LTB, LTBP2, LTBP4, LTC4S, LTF, LUM, LY9, LYN, LYVE1, LYZ, MAFB, MALL, MAOB, MAP1A, MAP1B, MARCKSL1, MARCO, MCAM, MCEMP1, MCM7, MCTP2, MDK, MEF2C, MFAP4, MFGE8, MFSD2A, MGP, MGST1, MKI67, MLPH, MMP19, MMP2, MMRN1, MNDA, MORN2, MORN5, MPEG1, MPZL2, MRC1, MS4A1, MS4A15, MS4A2, MS4A4A, MS4A6A, MS4A7, MS4A8, MSLN, MSR1, MT1E, MT1M, MT1X, MT2A, MTSS1, MUC1, MUC16, MUC20, MUC5B, MXRA8, MYH11, MYL9, MYLK, MZB1, NAAA, NAMPT, NAPSA, NBL1, NCALD, NCF1, NCKAP5, NCOA7, NCOR2, NDRG1, NET1, NEXN, NHERF2, NIBAN3, NID1, NKG7, NLRP3, NNMT, NOTCH3, NPC2, NPDC1, NR4A3, NRP2, NUB1, NUSAP1, OCIAD2, OLR1, OXNAD1, PAG1, PALLD, PARP8, PBXIP1, PCNA, PCOLCE, PCP4, PCSK1N, PCYOX1, PDGFRB, PDK4, PDLIM1, PDLIM3, PEBP4, PECAM1, PELI1, PERP, PGC, PHLDA1, PHLDA2, PIERCE1, PIGR, PIK3IP1, PIK3R1, PILRA, PKHD1L1, PLA2G1B, PLAC8, PLAC9, PLAU, PLAUR, PLD4, PLEK, PLIN2, PLPP2, PLVAP, PLXDC1, PMP22, POSTN, POU2AF1, POU2F2, PPFIBP1, PPIF, PPP1R14A, PPP1R14B, PPP2R5C, PPT1, PRCP, PRDM1, PRDX4, PRELP, PRF1, PRKCH, PRSS23, PTCRA, PTGDR, PTGER4, PTGS1, PTN, PTPN13, PTPN6, PTPRB, PTPRC, PTPRE, PTPRS, PTTG1, PYHIN1, RAB11A, RAB11FIP1, RAB27B, RAB7B, RAC2, RALGPS2, RAMP2, RAMP3, RARRES2, RASD1, RASSF4, RASSF6, RESF1, RETN, RGS1, RGS10, RGS13, RGS16, RGS2, RGS5, RHEX, RHOH, RNASE1, RNASE6, RNF144B, ROPN1L, RORA, ROS1, RP1, RSPH1, RSPH9, RTKN2, RUNX2, S100A12, S100A2, S100A8, S100A9, S100B, S1PR1, S1PR5, SAA1, SAMSN1, SARAF, SCD, SCEL, SCGB1A1, SCGB3A1, SCGB3A2, SCNN1B, SDC4, SDF2L1, SEC11C, SELENBP1, SELENOM, SELL, SEMA3B, SEMA3C, SERPINA1, SERPINB9, SERPINE1, SERPINF1, SERPING1, SFN, SFTA2, SFTPA1, SFTPA2, SFTPB, SFTPC, SFTPD, SGK1, SH2D1B, SHC1, SHTN1, SIGLEC6, SIRPG, SKAP1, SLAMF1, SLC11A1, SLC18A2, SLC1A5, SLC20A1, SLC26A2, SLC34A2, SLC39A8, SLC44A4, SLC6A4, SLC7A5, SLCO2A1, SLCO2B1, SLPI, SMAD1, SMC2, SMC4, SMIM14, SMIM22, SMPD3, SNCG, SNTN, SNX3, SOCS1, SOCS3, SOD2, SOD3, SOX17, SOX4, SP140, SPAG4, SPARC, SPARCL1, SPI1, SPINT1, SPMIP6, SPOCK2, SPON2, SPP1, SPRY1, SPTBN1, SRGN, SRPX, SSR4, STAP1, STAT4, STEAP4, STK17A, STK4, STMN1, STXBP2, STXBP6, SUSD2, SYTL3, TACSTD2, TAGAP, TAGLN, TBC1D4, TBC1D8, TBX21, TCF21, TCF4, TCIM, TCL1A, TFCP2L1, TFF3, TFPI, TGFB1I1, TGM2, THBD, THBS1, THY1, TIE1, TIGIT, TIMP1, TIMP3, TK1, TM4SF1, TMC5, TMEM100, TMEM176A, TMEM176B, TMEM190, TMEM204, TMEM45A, TMEM61, TMPO, TMPRSS4, TNC, TNF, TNFAIP2, TNFAIP3, TNFRSF12A, TNFRSF13B, TNFRSF13C, TNFRSF17, TNFRSF18, TNFRSF1B, TNFRSF21, TNFRSF4, TNFSF10, TNNC1, TNS4, TOP2A, TPM1, TPM2, TPPP3, TPSAB1, TPSB2, TPSD1, TPX2, TRAF1, TRAT1, TREM1, TREM2, TRIM29, TSC22D1, TSPAN1, TSPAN13, TSPAN8, TTC38, TTN, TUBA1A, TUBA1B, TUBA4A, TUBB, TUSC3, TXK, TXN, TXNDC17, TYMP, TYMS, TYROBP, UBE2C, UBE2J1, UGCG, UPK3B, UVRAG, VCAN, VIM, VIPR1, VOPP1, VPREB3, VSIG4, VSIR, VWA5A, VWF, WARS1, WDFY4, WDR54, WFDC2, WFS1, WIF1, XCL1, XCL2, YWHAH, ZAP70, ZEB2, ZFAT, ZFP36L2, ZMYND10
Column: can-24-0821_table_s2_suppst2.xlsx-Sinjab_top50-Unnamed_6

Genes (211): ABL1, ACVR1, AFF1, AFF4, AKT1, APC, APOBEC3B, ARID1A, ARID2, ASPSCR1, ASXL1, ATF1, ATP1A1, ATR, AXIN1, AXIN2, BAP1, BCL10, BCL11B, BRAF, BRCA1, BRCA2, BRD4, BRIP1, CACNA1D, CALR, CAMTA1, CANT1, CARD11, CASP8, CBFA2T3, CBFB, CBLB, CCND1, CCND2, CCNE1, CD79A, CD79B, CDH1, CDH11, CDK12, CDK4, CDK6, CDKN2A, CHD4, CHEK2, CIC, CIITA, CLIP1, CLTC, CLTCL1, CNBP, CNOT3, CREB3L2, CREBBP, CRTC1, CSF3R, CTCF, CTNNB1, CUX1, CXCR4, CYLD, DAXX, DDB2, DDIT3, DDX5, DICER1, DNM2, DROSHA, EGFR, EIF3E, EIF4A2, ELL, EP300, EPS15, ERBB2, ERBB3, ERBB4, ERC1, ERCC2, ERCC4, ERCC5, ERG, ESR1, ETNK1, ETV6, EWSR1, EZH2, EZR, FANCD2, FAT1, FAT4, FBXW7, FGFR1, FGFR3, FGFR4, FHIT, FIP1L1, FLT3, FLT4, FUBP1, FUS, GAS7, GNA11, GNAQ, GNAS, GRIN2A, HEY1, HIF1A, HIP1, HNF1A, HNRNPA2B1, HOXA11, HRAS, IDH1, IL6ST, JAK1, JAK2, JAK3, KDR, KEAP1, KIT, KLF4, KMT2C, KMT2D, KRAS, LATS1, LATS2, LCK, LEF1, LIFR, LRP1B, LZTR1, MAP3K1, MAP3K13, MAPK1, MET, MTOR, MYC, MYD88, NAB2, NCOR2, NDRG1, NF1, NF2, NFE2L2, NOTCH1, NOTCH2, NPM1, NRAS, PAX5, PAX7, PBRM1, PDCD1LG2, PDGFRA, PER1, PHOX2B, PIK3CA, PIK3CB, PIK3R1, PLCG1, PMS2, POT1, POU5F1, PPARG, PPM1D, PPP6C, PRDM16, PREX2, PRKACA, PRKAR1A, PSIP1, PTK6, PTPN13, PTPRT, QKI, RABEP1, RAC1, RAD21, RAF1, RAP1GDS1, RB1, RBM15, RECQL4, RET, RHOA, RNF213, RNF43, ROS1, RUNX1T1, SDHA, SF3B1, SFPQ, SIX1, SPOP, SUZ12, TBL1XR1, TCF7L2, TCL1A, TERT, TET2, TGFBR2, TMPRSS2, TNFAIP3, TP53, TP63, TRAF7, UBR5, VHL, WIF1, ZFHX3
Column: can-24-0821_table_s7_suppst7.xlsx-Sheet1-Unnamed_1

Paper: PMC11786955
